Paper: PMC10899388
Gene lists read by software from the paper's tables and supplementary files (Rummagene). Names were converted to human gene symbols, whatever the organism studied; row order is not kept.

Column: 13402_2023_863_MOESM5_ESM.pdf-0-Gene
Genes (6): E2F3 GAPDH PRDM13 RB1 TBP TCEAL1

Column: 13402_2023_863_MOESM7_ESM.xlsx-Phototransduction_genes-Unnamed_4; 13402_2023_863_MOESM9_ESM.xlsx-Phototransduction_genes-Unnamed_4; 13402_2023_863_MOESM10_ESM.xlsx-Phototransduction_genes-Unnamed_4
Genes (16): ARR3 CNGA3 CNGB3 GNAT2 GNB3 GNGT2 GRK7 GUCA1A GUCA1B GUCA1C OPN1LW PDE6C PDE6H RD3 RGS9 RGS9BP

Column: 13402_2023_863_MOESM7_ESM.xlsx-Phototransduction_genes-Unnamed_8; 13402_2023_863_MOESM9_ESM.xlsx-Phototransduction_genes-Unnamed_8; 13402_2023_863_MOESM10_ESM.xlsx-Phototransduction_genes-Unnamed_8
Genes (15): CNGA1 CNGB1 GNAT1 GNB1 GRK1 GUCA1A GUCA1B NCALD PDE6B PDE6G RD3 RGS9 RGS9BP RHO SAG

Column: 13402_2023_863_MOESM8_ESM.xlsx-MYCN_genes-Supplementary_Table_S5_Expression_of_MYCN_target_genes_in_DMC_cells_and_E14_retina
Genes (19): CCNA2 CCNB1 CCND1 CCND2 CCND3 CCNE1 CCNE2 CDC25A CDK1 CDK2 CDK4 CDK6 CDK7 CDKN1A CDKN1B CDKN2B E2F1 E2F2 E2F3

Column: 13402_2023_863_MOESM8_ESM.xlsx-MYCN_genes-Unnamed_2
Genes (17): CCNA2 CCNB1 CCND1 CCND2 CCND3 CCNE1 CCNE2 CDC25A CDK1 CDK2 CDK6 CDK7 CDKN1A CDKN1B E2F1 E2F2 E2F3
